Paper: PMC7216242
Source: Rummagene, which extracts columns of genes from supplementary tables. Genes are given as human symbols even where the study used another organism, and not in the table's order.

Column: ijms-21-02777.nxml--Aquaporin_Isoforms
Caption: study was to investigate the expression of AQP1, AQP5 and AQP9 by Real-Time RT-PCR (**Table 1**)  Expression of aquaporin isoforms in oviductal tissuesAQP1PigGoatAQP2AQP3AQP4ChickenAQP5MouseAQP6AQP7AQP8AQP9RatHumanAQP10AQP11AQP12
Genes (12): AQP1, AQP10, AQP11, AQP12A, AQP2, AQP3, AQP4, AQP5, AQP6, AQP7, AQP8, AQP9
